Paper: PMC12509917
Gene lists read by software from the paper's tables and supplementary files (Rummagene). Names were converted to human gene symbols, whatever the organism studied; row order is not kept.

Column: ijbsv21p5936s2.xlsx-human-TF
Genes (527): MAFA, PRDM1, ZNF320, TBX20, ZNF740, TFEB, STAT1, E2F4, HOXD8, ZNF222, TFAP4, CREB3, ARX, ZNF71, MSC, ZNF44, KLF2, MAX, MAFK, CTCF, NHLH1, ZNF76, BHLHE22, PTF1A, HOXB6, MYCN, NR5A2, ALX4, ZNF580, ZNF282, TCF7, SP3, ZNF780A, POU3F1, ZNF611, FLII, MZF1, PRRX1, ZNF12, BHLHE23, ZNF267, PPARG, HEY1, ESRRA, TFEC, ZNF610, ZNF396, XBP1, ZIC1, ZKSCAN3, ZNF341, NFIC, ZNF573, ATF3, KLF17, STAT3, ZNF449, ESRRG, FOXD3, ZNF317, TEF, POU6F1, ZNF93, ZNF616, ZNF383, ZNF454, TLX3, RFX7, NFKB2, ZNF331, ZNF467, BCL11B, ZNF875, ZNF619, POU3F4, BARX1, USF1, ZNF711, MIXL1, TBX15, MYC, ZNF432, ZNF791, ZNF554, HOXA7, TP53, ZFP14, ZIC3, ZNF816, SMAD3, ZNF681, BCL11A, E2F2, ZNF485, ZNF519, ZNF605, ZFP28, ZFP42, ZNF569, E2F8, OLIG3, HIF1A, ZNF716, KLF1, ETV5, RXRA, ETS1, MAFG, ZNF691, ZNF776, ZKSCAN5, ZBTB7C, IRX1, ZNF98, ZNF34, ZNF157, FOXI1, ZNF417, HES1, PAX6, HINFP, ZNF436, ZNF141, NR2E3, CDX2, RREB1, MSX2, KLF13, NANOG, ZNF260, ZNF41, ZNF787, BCL6B, ZNF281, ZNF322, ESR2, ZNF587, ZNF394, VEZF1, ZNF792, DRGX, INSM1, ZNF84, SOX17, MAZ, GABPA, FOXR2, ZNF596, UNCX, EGR1, BARHL1, TP63, DLX3, ZNF784, ZBTB48, POU2F2, ZNF571, MYF5, RUNX3, NR3C1, ZNF202, ZNF398, E2F6, HES7, ZNF354A, JDP2, ZBTB17, PAX4, NFATC1, FOXJ3, ZNF771, MEIS2, ISX, ZNF140, ZBTB26, SP2, HOXA9, ZNF582, AR, ZNF484, SOX8, SPIC, ZNF506, HOXB7, ZNF154, KLF14, NFIX, NFYB, SOX2, ZEB1, ZNF549, ZNF786, SCRT1, TBX1, NHLH2, TFDP1, HIC2, ZNF283, KLF15, HIC1, MYOD1, SOX10, POU3F2, HOXC12, ZNF329, ZNF695, TBX2, NR1H4, ZNF418, HNF4A, HOXD10, ZNF143, SREBF1, HOXA10, ZNF85, ZNF182, SMAD2, ZFP57, NFKB1, ARNT2, TWIST1, ZNF701, CEBPE, LHX2, IRF1, ZNF324, ZNF343, FOXC2, ZBTB42, TCF7L1, SRY, FERD3L, POU5F1B, IRF4, LYL1, NEUROD2, FOXJ2, RFX2, HOXD9, REST, VDR, NFIB, KLF10, MAFB, SP1, FOXO3, BCL6, ZNF547, TCFL5, ZNF534, ZNF483, KLF11, TCF7L2, ZNF708, HOXD13, ZNF774, RFX3, FEZF1, SALL4, ASCL2, PAX2, BARHL2, IRF7, NFATC3, RELB, HOXB9, ZNF675, ZSCAN23, TP73, SOX9, ZNF235, MBD2, JUND, TCF4, RUNX2, BMAL1, NFATC4, FLI1, RARA, HOXC9, SP5, RELA, BACH2, ZBTB18, CREB3L4, ZNF793, RXRG, NKX6-2, ZNF37A, UBP1, RBAK, IRF9, USF2, GMEB2, ZIC4, HEY2, ZNF558, ESR1, PRDM6, ZNF124, ZBTB37, ZBTB7A, DUXA, ZNF100, GFI1B, TCF12, ISL2, ZNF768, POU1F1, E2F1, ZNF543, TFAP2C, PROP1, WT1, ETS2, THAP1, SOX4, ZFP1, ZBTB6, MAF, MNT, STAT2, E2F7, SREBF2, SOX18, ZNF823, MITF, ZNF574, NR2F2, ZNF674, HOXC10, ZNF181, ZNF444, ZIM3, ZNF24, SOHLH2, HOXC11, NOBOX, ZNF273, ALX1, ZNF2, ZNF333, KLF3, KLF9, ZNF682, HOXB8, ZNF513, ZNF667, PBX1, PATZ1, KLF6, ZNF350, NFIA, EGR4, ZSCAN5A, PRDM9, MXI1, ZNF264, MYOG, TFE3, XPA, ZNF594, MYRF, ZNF429, LBX2, ZNF707, POU6F2, ZNF880, ZNF704, ZBTB7B, YY1, ZNF213, ZNF205, ZNF492, EGR2, PKNOX1, ZNF35, ESRRB, PITX2, SP4, SOX14, GCM2, CUX2, ZFP41, ZNF335, ZNF180, ZNF441, NR1I3, NR2F6, ZNF384, NR6A1, ERG, MEF2C, ZNF621, ZNF790, NR2F1, ZNF860, IKZF1, KLF12, PAX8, OLIG2, HMX1, IRX3, MSX1, FOXO4, ZNF304, GBX2, ZNF566, PBX3, LHX6, ZNF597, LHX8, YY2, NFYA, PHOX2A, SCRT2, EGR3, MLX, KLF7, ZNF552, ZNF132, MAFF, ZNF30, CTCFL, ZFP82, KLF4, ZNF300, ZSCAN22, NEUROD1, ZNF135, ZIC2, KLF5, ZNF550, ZNF311, CUX1, ZNF45, NRF1, SOX15, NKX2-5, NR2C2, ZNF527, GTF3A, ZNF490, PLAG1, ZNF419, BHLHE41, BACH1, HOXD12, KLF16, PBX2, ATF6B, MYF6, VSX2, ZNF263, REL, TCF21, LEF1, STAT5A, ZNF460, ZBTB14, POU2F1, HMX3, HMX2, ZNF486, ZNF23, ZNF468, ETV4, ZNF257, SP8, BHLHA15, TFAP2B, ZNF530, ZNF529, POU5F1, KLF8, NFYC, ZNF480, ZNF212, STAT4, ZNF121, HLF, CLOCK, ZIM2, CPEB1, IRF3, TFAP2A, MNX1, IRF8, ZNF528, TFCP2L1, BHLHE40, LHX9, PAX5, STAT5B, ZNF28, PHOX2B, HES2, FOXO1, MLXIPL, ETV7, THRB, DBP, FEV, ZNF496, ALX3, SP9, GCM1, ZNF224, IRF2, ZNF548, MEF2D, ZNF765, ZNF555, ZNF148, ZNF16, ZNF770, HNF4G, ZBTB12, CREB3L1, MEF2A, POU3F3, ZNF134, E2F3, PAX9, RHOXF1, POU2F3, ZNF248

Column: ijbsv21p5936s2.xlsx-mouse-TF
Genes (372): NR2E3, SP3, GATA4, WT1, ZFP28, NKX3-1, KLF5, SRF, ZKSCAN1, ZNF16, NANOG, ZNF613, ESRRG, NKX2-4, SP9, ZSCAN22, TWIST1, ZBTB7C, ZNF492, ZNF547, ZNF782, ZNF485, ZNF467, TBX15, ZNF235, ZNF25, VDR, ZSCAN4, GATA6, ZNF711, GSC2, ZNF182, ZFP1, PAX4, CUX2, SCRT1, PITX3, ZNF148, CBFB, BACH1, ZNF98, ZNF419, ZNF345, PATZ1, NFATC1, SOX14, JUND, TBX5, ZNF157, EGR4, RUNX2, MXI1, FOXM1, ISL1, HNF4G, ZNF439, THRB, CTCF, ZNF501, POU3F2, CTCFL, ZNF527, ZNF124, MZF1, HOXD11, KLF11, FOXG1, JUN, NR2C2, FOSL1, HOXA11, ZFX, NFKB1, FOXC2, ZNF615, POU6F1, ISL2, YY1, NFE2, NFATC3, CDX2, HMX2, ZNF484, RXRG, RXRA, NKX2-8, ZNF432, ZNF674, ETV3, BCL6B, ZIC1, ZNF774, ZBTB7B, FOXR1, PITX1, HOXC9, SIX6, ZNF821, ZNF680, ELF1, ZNF704, ZNF805, ZNF143, CREB3L1, SP2, CDX1, ZNF202, HOXD9, SPIB, CUX1, ZNF12, ETV5, ZBTB14, PLAG1, NR1H4, ZSCAN1, FOXO3, HMX1, SREBF1, GFI1, KLF2, BACH2, HOXB9, NR2F1, ZSCAN16, ATF6, POU5F1, THRA, KLF14, ZNF740, FOXO6, AHR, EHF, ZNF880, TBX21, ZNF436, FOXB1, PAX8, PLAGL2, TCF4, FOXD3, ZNF281, FOXA1, ESR1, ZNF140, GLIS2, ZNF707, FOXO1, RHOXF2, ZNF879, PAX6, IRF7, ZNF595, HOXC11, NKX2-3, HOXA10, GLIS1, GLI1, PRDM6, ZNF684, ELF3, ZFP3, ZNF454, ZNF784, RARG, TBX2, ZNF580, FLI1, ZNF713, ZNF429, ZNF641, ZFP64, ZNF341, FOXL2, ZNF768, ZNF35, ZNF681, HMX3, RFX2, CLOCK, ESRRA, ZNF418, EGR1, MEF2A, TFAP2C, ZNF184, ZNF212, FOXA3, IRF8, ZKSCAN2, HOXD12, PITX2, ZBTB26, ZNF529, ZNF257, RXRB, CRX, SP1, CDX4, ZBTB43, SOX21, SIX1, ZNF416, RUNX1, SREBF2, GLI4, SALL4, OTX1, ZNF132, ZNF785, NFKB2, GATA2, ZNF778, POU1F1, ZFP82, NFIC, ZNF114, SP4, ZNF415, ETV4, ZNF41, ZNF384, VEZF1, ZNF263, ZEB1, ZNF264, ZNF282, HOXC10, ZNF213, ZBTB18, EGR2, ZNF136, ZNF354A, KLF10, MAZ, NR2E1, GATA1, IRF4, RORB, KLF4, BCL11B, NR2F6, RORC, ELF4, SPI1, ZBTB17, GMEB2, ZNF33A, ZNF513, NKX3-2, ZIC2, ZNF570, ZBTB7A, ZNF574, JUNB, GLI2, FOXO4, PRDM9, POU2F2, ZHX1, ZNF444, ZNF44, ZNF135, FOXJ3, RUNX3, ZNF662, ETV6, NR1I2, ZNF487, PRDM1, TBX19, FOXP1, FOXI1, MECOM, EOMES, TFCP2, ZNF530, EGR3, BATF, KLF8, FOSL2, PBX2, ZNF225, SCRT2, ZNF324, FOXC1, HOXA9, PAX5, RREB1, BCL11A, ZIM2, FOXK1, FOXA2, IRF2, TBX3, KLF15, ZNF567, BATF3, ZNF181, TBXT, ZNF71, TBX6, ZNF682, RFX4, HNF4A, NFATC2, KLF9, ZNF19, POU3F4, ZNF260, STAT2, ZNF660, ZNF460, JDP2, ZNF621, ZNF692, ZNF300, ZNF468, FOXJ2, ZNF543, ZNF302, SP8, PBX3, ZNF770, ZNF283, TP73, TBX20, ZNF765, FOXP3, ZNF22, HIC1, ALX1, TFAP2A, ZNF549, ZNF525, ZNF586, NFATC4, PRDM4, PPARD, RFX1, IRF3, KLF1, IRF1, ZNF304, ZNF296, ZNF266, GLI3, RARA, NR5A2, ZNF569, ZNF287, ZFP14, NKX2-5, AR, KLF17, RARB, HOXB7, ZNF200, ETS1, RHOXF1, ZNF449, RFX3, PROP1, ZBTB44, KLF16, HOXD10, ELF5, ATF3, ZNF189, FOXD2, NR2C1, ZBTB6
